Paper: PMC12127386
Gene lists read by software from the paper's tables and supplementary files (Rummagene). Names were converted to human gene symbols, whatever the organism studied; row order is not kept.

Column: DataSheet1.docx-2-Upregulated_genes
Genes (64): AP2S1, ARID3A, ARPC2, AURKC, BET1L, CACNA1H, CASP14, CATSPER1, CD99, CGRRF1, CNOT8, COPZ1, DHRS13, DMRTA1, DYSF, EBP, EMC6, EPAS1, FAM171A2, GABARAPL2, GALNT2, GDF15, HADHA, HS3ST1, HSD17B10, IMP3, ITM2C, KIF21B, KRTCAP2, LRCH4, MAD2L2, MSRB3, MYL12A, NPAS1, NQO2, NR2F1, OAZ1, PDHB, PDZD4, PEDS1, POMT2, PSMB4, PSMB9, PXK, RAB11FIP5, RGPD6, RPL26, RPL31, RPS27, RPS28, RTKN2, SCAMP5, SEPTIN5, SERINC1, SERPINE2, SLC1A6, SNAI1, TUBG2, TWF2, VAMP8, VASP, YKT6, ZFAND4, ZNF251
